Paper: PMC11358362
Source: Rummagene, which extracts columns of genes from supplementary tables. Genes are given as human symbols even where the study used another organism, and not in the table's order.

Column: v1.xml-TABLE_1-Gene
Genes (8): RNASEH2A, RNASEH2C, SAMHD1, RNASEH2B, TREX1, ADAR, IFIH1, LSM11

Column: v1.xml-TABLE_2-Gene
Genes (31): ATM, NGLY1, ZNFX1, POMP, RNASET2, IFNAR1, PNPT1, ADA2, IRF2BPL, OCLN, STAT2, POLA1, PSMD12, SUPV3L1, IFNAR2, USP18, PSMG2, ATAD3A, IRF9, ACP5, IKBKG, CDC42, PSMB8, STAT1, PSMB1, BATF2, ISG15, JAK1, RELA, DNASE2, RNF125
